Paper: PMC9314249
Gene lists read by software from the paper's tables and supplementary files (Rummagene). Names were converted to human gene symbols, whatever the organism studied; row order is not kept.

Column: 41379_2022_Article_1058.nxml--Partner_gene_A
Caption: that would amplify seven fusions that are commonly identified in pediatric solid tumors (Table **1**)  Targeted fusion transcriptsFLI1ERGWT1FOXO1CCNB3
Genes (5): BCOR, EWSR1, FUS, PAX3, PAX7

Column: 41379_2022_Article_1058.nxml--Partner_gene_B
Caption: that would amplify seven fusions that are commonly identified in pediatric solid tumors (Table **1**)  Targeted fusion transcriptsFLI1ERGWT1FOXO1CCNB3
Genes (5): CCNB3, ERG, FLI1, FOXO1, WT1

Column: 41379_2022_1058_MOESM1_ESM.docx-0-Gene
Caption: targeted translocations, with 2 probes per fusion transcript, one designed for each gene (Fig. **1**)  Supplementary Table 1: Primer and probe sequences
Genes (8): BCOR, CCNB3, EWSR1, FOXO1, FUS, PAX3, PAX7, WT1
